Paper: PMC3260188
Source: Rummagene, which extracts columns of genes from supplementary tables. Genes are given as human symbols even where the study used another organism, and not in the table's order.

Column: pone.0029985.pdf-2-Gene_symbol
Genes (5): CALM1, LRRC17, SNAI2, THBS1, TIMP3
